Paper: PMC12115910
Source: Rummagene, which extracts columns of genes from supplementary tables. Genes are given as human symbols even where the study used another organism, and not in the table's order.

Column: sensors-25-03236.nxml-Table_1-Trouble_Code
Genes (8): ATP5PF, F10, F2, F3, F5, F7, F8, F9
